Paper: PMC8630449
Source: Rummagene, which extracts columns of genes from supplementary tables. Genes are given as human symbols even where the study used another organism, and not in the table's order.

Column: CTM2-11-e582-s001.xlsx-Table_S2-Unnamed_1
Caption: and BM of AL patients before and after Dara‐BCD (Figure 1A and Supplemental Figure **S1**)  SUPPORTING INFORMATION  Click here for additional data file
Genes (288): GNLY ADGRG1 MCUR1 GPR183 LIMS1 SERINC5 TYMS RPL22 NKG7 OAS3 PDE3B RPS3A EEF1A1 XCL2 TYROBP SRGN LTK RGS1 FAS MYO1F RGS10 HMGN2 SPARC CD74 TUBB RUFY1 TNFRSF1B CD55 TNFRSF4 PPBP RPL7 MX1 SAMD9L CD28 PHACTR2 NABP1 IFIT1 RPS5 DUSP2 GNG11 XAF1 S100B TMEM123 NCR3 MX2 CDC14A LGALS3 ALOX5AP H4C3 TMEM140 NELL2 AIF1 ACTN1 PAG1 PGM2L1 GAPDH PLSCR1 CD38 HAVCR2 PCNA TRABD2A RPL13 IFIT3 FCMR NOSIP CMPK2 AQP3 TRAT1 GBP2 HLA-DQB1 FGFR1 KLRD1 TSC22D1 CX3CR1 OASL TCF7 RPL9 LEF1 TMSB4X YBX3 COTL1 USP18 PDLIM1 CTLA4 MAP3K7CL FGFBP2 PIK3IP1 TUBB1 IFNGR1 BCL2L11 HMGB2 SELL OAS1 CD160 LRRN3 SLC4A10 RPL23 EFHD2 STAT1 HELZ2 LY6E MT-ATP8 TRADD RPL34 MAP3K1 IL6R FXYD5 IFI6 MYL9 DSEL MATK HERC5 CEBPD ARID5B CST7 DEK STMN1 LTB CD69 SHMT2 IKZF2 EIF2AK2 BIRC3 CCR7 EEF1B2 CORO1B CLDND1 RCAN3 MYBL1 ACTB TPT1 H2AZ1 TOP2A RPS8 DUT RPL32 KLRB1 GPR171 LDHB APBA2 MPP1 FCER1G TIMP1 MYB IL7R CXCR6 VIM STAM TLE1 IFI35 CD247 SMC4 NRGN MAL PARP9 LPAR6 RPS28 RGS18 RPL36A FXYD2 KLRF1 ITGB1 TREML1 CARS1 CMC1 CLIC3 PABPC1 GZMA MT2A RTKN2 RORC CAVIN2 CLU ATP2B1 CD8B BST2 SESTD1 AFF3 IL18RAP LDLRAP1 PTTG1 SH3BGRL3 PLP2 CENPF ERN1 RPS2 IFI44 CST3 EIF3E JAML PDCD4 FOS HLA-DPA1 CD40LG HLA-DRA PECAM1 STK17A IRF7 PRKAR2B CCR6 BICDL1 CCL4L2 MYOM2 RPS13 CXXC5 KLRG1 RPL30 RPL38 HOPX H2AC6 OAZ1 F13A1 TIMD4 SPON2 IFIT2 RRM2 DTHD1 FOXP3 USP15 MYL6B CTSW RNASET2 PF4 S100A4 LYST PRR5 TIGIT GZMB RPS12 ISG15 RPS23 PRF1 HLA-DPB1 PSME2 PCLAF GPR65 OAS2 NCOA4 LYAR APOBEC3G CCL4 RPL11 RPS6 ANXA2 LGALS1 PLEK CCL5 ZEB2 IL2RA RPL10 TSHZ2 HLA-DQA1 GZMH CTSC CHI3L2 NUCB2 MKI67 IFI44L GZMK ZBTB16 ISG20 FABP5 RPS20 TBC1D4 FCGR3A TMIGD2 EOMES PGRMC1 NCOR2 ODF2L EPSTI1 FTH1 CCL3L1 PTGDS ZFP36 CD27 RPL18A H3-3A IL6ST CCL3 CD8A MTURN TUBA1B RSAD2 H2AZ2 C12orf75 PATL2 HLA-DRB1

Column: CTM2-11-e582-s001.xlsx-Table_S2-Unnamed_7
Caption: and BM of AL patients before and after Dara‐BCD (Figure 1A and Supplemental Figure **S1**)  SUPPORTING INFORMATION  Click here for additional data file
Genes (211): HINT1 SLC4A1 MT-CO1 FOS CCL5 PRF1 MS4A3 PRDX1 HLA-DPA1 ZNF331 LTB MNDA S100A11 RPS9 GCA CD247 HCST TOP1 EIF1 NBEAL1 CTSW FGFBP2 UBXN6 GZMK MYL12A RORA HLA-C RPL38 ID2 PLP2 S100A12 PTP4A2 TIMP1 CLPTM1L TFR2 CYBA XCL2 MANBA GLUL ITGB1 BTG2 FCN1 EEF1A1 LY96 IL7R RPL32 KLRG1 RPS26 RPL31 RPL17 ALOX5AP SRGN RALGAPB AHCYL1 CD74 CD8B NOP53 GZMB IL2RB LYAR PLEK GZMH RPS4Y1 TNFSF13B TFRC ANKRD28 H3-3B EREG NACA2 PIK3IP1 AHSP SOX4 RPL30 CLIC3 RPS23 CD55 HLA-DRB1 CST3 KLRF1 ZNF90 YBX3 UROD B2M RPL23 RPL10 S100A4 KLRD1 CA1 CSF2RB RPS5 RPS6 CD8A C12orf75 MGST1 TRAK2 ZFP36L2 VIM PFN1 GZMA LDHB CCR7 CXCL8 JUN USP1 PPP2R2D HOPX TNFAIP3 RPL19 CST7 NAP1L1 HBB ZEB2 LGALS1 PDPR RPS10 HNRNPA1L2 RPL5 RPL9 IL32 CTSB TYROBP YIPF6 NR4A2 BDH2 MS4A2 STEEP1 FCER1G EEA1 EEF1B2 EPM2AIP1 NKG7 MT2A ANXA1 GPR183 TMEM107 HLA-B ETS1 HBA1 MXD1 IFRD1 EFHD2 KLRB1 CMC1 GYPB CD52 SPON2 SLC25A38 AHNAK SH2D1A CSTA TMEM123 HBD HLA-DPB1 FCGR3A RPL21 RPS2 NPM1 RAB1B RPL34 S100A6 TMSB4X PLAC8 STOM NOSIP RPL36A TP53INP1 RPS14 CD14 C1orf21 EIF3E KLRC1 RPS13 CCL4 ALAS2 MGST2 PSMA7 STK17A EPB42 SNCA TAGLN2 IFITM2 STAM NCR3 RREB1 SH3BGRL3 RPS12 RPL4 S100A10 UBLCP1 HLA-A CRIP1 GATA2 GNLY RASSF2 CEP152 CAT YWHAQ HSD17B4 RPL22 CD58 HBA2 ZFP36 RGS1 NMNAT3 RPS3A AIF1 RNASET2 CCL3 IFITM1 RPS16 KLF6

Column: CTM2-11-e582-s001.xlsx-Table_S5-Unnamed_9
Caption: and BM of AL patients before and after Dara‐BCD (Figure 1A and Supplemental Figure **S1**)  SUPPORTING INFORMATION  Click here for additional data file
Genes (119): FGF23 HLA-G LGALS3BP SEMA7A VCAM1 IL10 F8 COL6A3 IL4 FBN1 NCAM1 ADAM17 ICAM2 CFH COL6A1 C1QB CCL25 CD14 COL1A1 TNF IL15 ICAM1 PDGFB PDGFA LAMB1 LTB JAG2 EDA CCL3L3 MATN1 GPC3 IGFL2 TGFB1 ICAM5 APP PLAT CCL5 COL6A2 VEGFA SPON2 APOE IL7 CLCF1 POMC EFNA3 FGF11 MDK PF4 ADAM15 HLA-C CSF1 GDF11 ADAM9 EGFL8 CALR IGFBP4 F13A1 CD40LG SELPLG TIMP1 HLA-E IL12A COL18A1 HBEGF PPBP LAMB3 MFGE8 HSPG2 CCL20 CD80 CXCL16 EFNB1 ZG16B ANXA1 HLA-A THBS1 LYZ CSF2 LTF MMP9 IL1B LAMA2 TNC SEMA4C CEL HLA-B ICOSLG AREG IL18 COL5A1 CCL3 PDAP1 EFNA1 ICAM3 GNAI2 FN1 OSM LRPAP1 ADAM28 PDGFD GNAS NAMPT CCL4 IFNG IL24 CXCL12 EFNA5 FGF7 COL4A4 TIMP2 B2M NRG2 ICAM4 CD86 CD70 LAMC3 ADAM12 VCAN COL5A2

Column: CTM2-11-e582-s001.xlsx-Table_S5-Unnamed_10
Caption: and BM of AL patients before and after Dara‐BCD (Figure 1A and Supplemental Figure **S1**)  SUPPORTING INFORMATION  Click here for additional data file
Genes (103): ERBB3 ITGAX CSF2RB SCARF1 LRP1 CD40 IL20RB NOTCH2 KIR2DL1 CCR5 IL6ST PDGFRB CXCR2 KLRD1 IL10RA IL2RA NCR3 ACVR2A PLXNB2 LILRB2 LRP8 CACNA1C ITGB7 FGFR1 FGFR2 CCR9 KLRC1 ADRB2 IFNGR1 ITGA2 NOTCH4 HLA-F TFRC ITGB2 IL18RAP CD9 ITGAL PTGDR LTBR NT5E NOTCH1 CCR6 IL2RG ACKR4 ITGAD ITGA1 CXCR4 CXCR6 CSF3R CD82 FZD8 IL10RB TBXA2R LILRB1 ITGA3 CD3G INSR CD3D CSF1R EDA2R ITGA2B IL4R OPRM1 SORL1 KIR3DL1 CRLF1 FPR3 ACVR2B LRP6 EPHB6 CD28 IL7R CD27 ACVR1B CCR4 KIR2DL3 IGFLR1 ITGAM IL2RB CD44 S1PR5 CCR3 ITGA7 CCR1 PROCR LDLR CD81 GPR75 CD63 ITGAV KLRC2 ITGB1 ITGA5 ICOS IFNGR2 DDR1 ITGA4 CXCR3 TSHR CD74 ERBB2 DYSF CD53

Column: CTM2-11-e582-s001.xlsx-Table_S6-Supplemental_Table_6_-_DEGs_between_BM_and_PB_samples_at_the_same_time_point_and_BM_samples_at_different_time_points
Caption: and BM of AL patients before and after Dara‐BCD (Figure 1A and Supplemental Figure **S1**)  SUPPORTING INFORMATION  Click here for additional data file
Genes (1017): VAV3 PDE4B FAM9C GPR183 GNLY YPEL2 RNF139 GFPT2 PDE4A SELPLG RPL17 PCLAF HMGB3 TOX2 CFAP70 TLE2 NCAPG SERTAD1 KIF24 YPEL5 SORL1 ZBTB32 B3GNT2 FCRL6 XCL2 FAR2 NFKB2 CCDC88A CARNS1 CTSW SPSB1 CDHR1 DAB2IP SLC44A1 CEP15 MYL6B GZMK H4C5 NME4 PECAM1 GPRC5B FOXD1 XCL1 KLRD1 JUN CX3CR1 TLE1 PCDHGA10 ASPM OAS1 PPM1M DNAJB1 PSME2 LDLR CARMIL3 LGALS1 FASLG ZNF439 ADGRL1 MYRF CDKL5 LLGL1 DEFA3 H2AC8 PPFIBP2 AVIL COX6B2 SPRY1 TLCD2 RBM47 TRAFD1 ADGRE5 RYR1 BOLA2-SMG1P6 DUSP5 KDM5B TP53INP1 ROMO1 PET100 COPG2 VCAM1 SESN3 RAB11FIP1 NFKBIA SPOCK2 C4BPB NOSIP LRP8 DUSP19 C1orf56 PIM2 TUBB1 PHPT1 CDK1 PALLD TMEM150A PARVB RASGRF2 GNAO1 CPNE5 POU2AF1 TIPE2 FAM177A1 BCL7A EGR2 EDA2R LATS2 CD79B LEF1 MTSS1 TANC2 APBA2 GBP1 PRDM16 ADAMTS10 BFSP2 MS4A7 AHSP CYTH3 S100B EHD4 ARHGEF40 CMPK2 PRMT9 TM4SF19 CKS2 BOK IRF1 ANKS1B SERPINE2 CCL4L2 LGMN SRXN1 LGALS3 SRGAP3 PTCH1 H1-4 ARHGEF39 IRGQ AP3M2 BCL2L11 C17orf107 E2F2 ZNF395 IFNG H4C3 LCNL1 CCL3 RGS2 FAM43A SLC38A2 HBA2 CD34 DUSP1 NPTX1 DHRS3 PCSK5 SMCO4 SPECC1 GGT1 LMNA RGPD5 ACOT7 SPATA6L AZU1 MT1E CCL3L3 DTHD1 S1PR5 TCEAL3 ATP5MK PGAP6 UBE2S ARHGAP11A GGT7 CDC25B ATP5MF ZNF565 CFH ID2 DNAJB9 SORBS3 GNAQ ZNF257 ITGAX TNFRSF8 TPX2 TSPYL2 CD5 TOX PPBP TENT5C CIAPIN1 MX1 FRY HBEGF FAS ZNF696 FKBP14 CD27 RRM2 CTBP2 CAMK4 IRS2 TFRC TMIGD2 KCNQ3 SNX9 CUX1 NR3C2 RAB34 MME PIK3AP1 UQCC5 AIM2 RUMY3 PELI2 IL6ST FAH PRSS35 NRG2 SLAMF7 RARA TIMP1 AREG SYDE2 TXN SLC7A8 LTC4S GSTA4 C2orf15 CDO1 GADD45G GPM6B ACY1 CHI3L2 SWAP70 RASGEF1B DDX47 NDUFB1 CD8A GBP4 IFIT1 OSBPL1A NAP1L5 SYK MARCKS RRAGD HAVCR2 TCEA3 ARHGAP5 IER5 CRIP2 TIMD4 LRFN4 EZH2 NETO2 ANKRD55 REC8 CLMB DUSP6 SNX24 LYN CDT1 CD160 CLDN5 TCF7L2 ADA CH25H GAS7 OPRM1 CLC PPP1R15A CEBPD CXCR2 CYRIA SLC25A35 GADD45A CD70 CA1 TMEM204 NR4A3 KLF2 KLF10 CD9 ID1 BAIAP3 ZBTB20 LMOD3 SAP30 RTP5 NUSAP1 HDAC9 TNC SETBP1 PIMREG CD38 AIRE NELL2 FADS3 P3H4 H1-2 ADAM12 NFIL3 JUNB PLEKHG3 ACTN1 ZNF486 ATF3 KIF18B SPRY2 PRTN3 RGCC PDGFRB GATD3 DUSP16 CD74 MND1 GADD45B TP53INP2 INPP4B HLA-DRB1 KLRF1 COTL1 TTC9C LAIR2 NCAM1 STX3 LGR6 IKZF2 PDLIM1 CFL2 SERPINH1 CERS6 ST6GALNAC3 BOLA2B RHOU CLSPN TXK CTLA4 ZFP36 FCGR3A AGPAT2 NRIP1 NICOL1 EPHB6 WNT10A RETN SPATA21 RPS27L MAFB NUAK2 PDE3B HMOX1 CERCAM ARID5A IL4 CSF1 CLDND1 C1QA NUP43 TAF13 ITGA1 DUSP4 HPGDS ZFP36L2 ACOT4 MSRB2 PMAIP1 CLU RIPOR2 CXCR6 GABARAP GPR157 SELENOM SERPINB6 PDZD4 MAJIN GTF2IRD2B SLC40A1 PSAT1 ZG16B CCDC28B CCL20 CCR1 RIMKLB ZBTB21 C1QB DKK3 LDOC1 PLAAT2 PLAC8 MYADM HLA-DRB5 UTS2 FABP5 RNF130 FBXO6 NEFL ZNF165 ZNF83 LINGO3 MT1F P2RY8 CYP3A5 EVA1C ADAM19 ISYNA1 TRIB1 NR4A2 OSM AHR ZNF331 PLCL1 CCL18 CBX7 MRPL33 ANXA1 TGFBR3L CDKN1A FAM241B CD69 KLRC3 BHLHE40 NCR3 KIR2DL1 TK1 SGK1 FURIN CDC14B CLIC3 GAS1 ECT2 NTN4 NIBAN1 IFI44L SPATA6 SATB2 CXCR3 NCKAP1 H3C7 CD5L KMT5C MYOM2 PMCH KLRK1 PRC1 ARHGEF26 NR4A1 SPART CAMK2N1 PRRG4 ABO ZNF253 PTMS WDR12 CST7 IGFLR1 F13A1 PRSS23 SMC4 RILP LRRN3 SEMA4A EGR3 LDB2 NTPCR EEF1G PPIAL4G STAT1 SOCS3 LIM2 CD4 ZBTB16 SYT5 ZNF683 TOP2A CES1 STK38 CHEK1 TIGIT C2CD4D MAL TDRD15 CCR9 RCAN2 SLC35E2B LAG3 IL7R HLA-DMB PAIP2B TSPAN2 SOCS1 TBC1D4 KNL1 TMOD2 JAML PPP1R13B NAMPT KLF6 PWP2 TYMS KIF11 STRBP CREB3L3 S1PR4 BTG2 SLC27A2 PNMA5 IRF2BP2 LILRB1 CMKLR1 BIRC5 ING1 TNFAIP3 FHL2 MAFF VSTM2B NBL1 DUSP8 S100A9 NRGN ALOX5AP NPAS2 FBXO2 EIF4EBP3 PCSK1N GCH1 TMEM139 CEMIP2 MS4A1 LAT2 TNFRSF9 TTC28 MYC C1orf162 IL2RB CD8B NUAK1 CENPN TRAF4 ASCL2 H1-5 NKG7 ATG2A PLEKHA1 STMN3 GHRL IGLL1 RGS16 PLEK ELANE TBX21 RCAN3 LYPD3 PDE1B ARHGAP10 BNC2 LRFN2 TSPYL4 LMNB1 HNRNPA1L2 ASPH GABARAPL1 THEMIS2 IDS HBB CCDC30 HIPK2 DENND11 PTGER2 GCSAM SESN1 BTNL9 ZNF441 ERBB2 EPS8 RHOBTB3 APOLD1 C18orf32 DNAH10 PTP4A1 HRH2 GPR155 SORBS2 SLC2A3 ZNF467 SMAD1 CDKN2A MAP3K8 SUPT3H GPR141 GNGT2 FBXO32 C1QC SYTL2 AKR1C3 FAM184A IL10 H3C2 SYPL1 MTHFD1L SELENOP CSRNP1 SERINC5 LTB H2AC20 NDUFA3 ZNF737 HPCAL4 LGALS3BP PLCB1 CAPG HJURP S100P TYMP TUBB2A CCR10 LMTK3 KLF4 GFOD1 TNFRSF18 MKI67 EGR1 GPR174 GIMAP5 FN3K CENPE CD28 APOBEC3H SIGLEC9 CASS4 NEURL1B RELB NSG1 E2F7 RUMY4 CD86 RELT SNTB2 PLCG2 SMIM3 HOPX ZNF600 BAX UPK3BL1 H1-3 S100A12 SFMBT2 RETREG1 HAPLN3 RHOB AMT RASGRP2 DUSP2 TTN GZMB INSIG1 SGCD VWA5A SLC1A5 SLC14A1 ZFP36L1 SIK1 KLRC2 IGFL2 ASB2 CSF2 HLA-DQB1 ADAM28 ZNF208 CREM EPHX4 PTGDR ENC1 NAPRT COL6A2 CBR4 DUSP23 POLD4 ZBTB10 FHL3 RND1 THY1 HLA-DRA ZNF595 AIF1 SLC16A6 SHISA4 PRPF40B MDGA1 BICDL1 NSMF ZNF571 FGFBP2 CLCF1 HHAT ZNF397 ETV7 GSTZ1 IRF8 CCND1 VPS37B PLSCR3 EPN2 HIPK1 AGAP1 CEP128 BCL3 TSHR ARL4A PTGER4 IFI27L2 CAPN12 KCNK5 HIC1 SMPD3 TPRN BCL2A1 DDIT4 TCF4 MEOX1 RPL36A IL6R CXCL8 KLRB1 DENND3 SPINK2 CDK5R1 ID3 CDCA7L GOLIM4 LOC102724023 GZMA EXD2 DOCK5 SLC35D2 RGS1 NME2 AIG1 RNF144A LMAN2L CCR7 MIDN ETV3 JAG2 SNCA S1PR1 GLIS3 MYB KLRC1 SLC1A7 VGF KDM6B ZFYVE9 IGFBP4 ZNF365 CRIM1 RAB27B ITGAD PTGDS ACVR1C CRIP1 PER1 IL18RAP ZNRF1 H1-1 PVRIG IL2RA HBA1 TAS2R4 CD52 PIP4P2 KCTD7 KIFC3 TPO EGLN2 RBPMS2 GPR55 ITGAM CTSG PPP1R3E FUT7 FABP4 RASGRP3 JCHAIN CD109 FCER1G IFIT3 TGFBI TNFSF9 CEBPA ADAMTS1 FGFR1 RADX PACSIN1 KANSL1L VSTM4 ATP9A ITGB1 TRABD2A UBE2C ZWINT ITM2C COX17 RIC3 CALHM6 AKT3 DPP4 CENPF PAGE5 NUPR1 SYNM AQP3 ZFP57 WARS1 A1BG SREBF1 FMN1 ACP5 LRATD2 FNIP2 PLK3 PEX11A GZMH ALAS2 HEG1 THEM4 RASSF6 PER2 CPQ SVIL BCKDHA ASB15 TAFA1 RNF19B LYST ICOS FEZ1 FKBP5 MINPP1 TP53I11 CCDC184 PAQR3 NDUFA7 SPAG6 TRIM16 EEIG1 NEIL1 FOSL2 KIR2DL3 PTTG1 PASK NME8 ST8SIA1 FBLN5 CDCA7 IFRD1 TYROBP H2BC11 STYK1 CISH GPA33 CD59 IMPDH2 ZNF358 SEMA4C SELL TBXA2R CD226 SCD KCNA6 CHMP1B NFKBIZ ADGRF3 CEP126 CLEC1B S100A8 ZNF43 ZNF80 FXYD2 SLC22A15 SSBP2 ADAP1 SLC16A10 GCNT4 IGFBP7 ZMAT1 CCR4 FDXR NT5C3B SDK2 RAP1GAP2 TSHZ2 RCBTB2 CDK6 IL24 FGFBP3 NCF1 NDC80 CCR2 HBM SLCO3A1 NMT1 TPD52 HLA-DMA ABCD1 DAB2 RASSF4 PLPP6 ERI1 STMN1 MFGE8 HBD MELK PRDM1 CHPT1 LGALS9B FAM13A TRIO MGAM BASP1 BBS2 OTUD7A MAPK11 IFI27 NMNAT1 JAK3 BIRC3 MPO IQCN MCL1 SERPINB9 GNG10 SPEF2 CCL4 TXNIP PDCD1 MTHFD2 MAGEF1 PAGR1 LYAR IER2 ADRB2 CTSO FOS APOE LIAT1 SOWAHD PIK3IP1 RASA3 CDKN1C STARD4 CD83 ZNF785 FCMR CD101 TJP3 TMT1A PHLDA1 BTG3 MS4A6A DPEP2 CST3 CPNE7 VIPR2 PAQR4 TESC PPP1R14A SPON2 CEP55 GDF11 ZSWIM3 KDSR CD40LG RBBP8 PLA2G2C LYZ TNF TICAM1 FOSB CEACAM4 CD55 CLHC1 H2AC13 ANK3 CNFN JUND HEMK2 BTD VEGFA APOC1 TICRR ZNF429 DSEL KCNK7 HLA-DQA1 SH3BP5 NFIA MT2A FXYD7 COL5A1 ZNF718 SLC2A11 NPDC1 ADGRG1 GPR18 CCL5 CXCR4 PF4 ANLN NAPEPLD FAM228B SPDYA PSMA4 KIFBP PHLDA3
